Gene lists read by software from the paper's tables and supplementary files (Rummagene). Names were converted to human gene symbols, whatever the organism studied; row order is not kept.

Genes (6): ATF3, CCL4, CXCL2, CXCR4, FOSB, JUN
Column: fendo-12-724859.nxml--Gene_symbal; fendo-12-724859.nxml--Gene_symbol
Caption: were the potential targets of 15 miRNAs. The miRNA-gene regulation network is illustrated in **Table 4**  The predicted miRNA about 6 hubgenesJUNATF3CXCR4FOSBCCL4CXCL2

Paper: PMC8451419
